Paper: PMC6145927 (part 3 of 5)
Source: Rummagene, which extracts columns of genes from supplementary tables. Genes are given as human symbols even where the study used another organism, and not in the table's order.

Column: 41467_2018_5729_MOESM6_ESM.xlsx-Breast_Phenotype_Genesets-CHARAFE_BREAST_CANCER_LUMINAL_VS_MESENCHYMAL_DN
Caption: selection occurs in the drug-induced differentiation-state enriched DTPs. We performed whole exome sequencing on HCC11**4**  Supplementary Data 3
Genes (456): AAK1, ABCC4, ACTA2, ACTG1, ACTN1, ACTR2, ADAMTS12, ADAMTS5, ADD3, ADORA2B, AGPS, AHNAK2, AIDA, AK5, AKAP12, AKR1B1, AKR1C3, AKT3, ALKBH5, ALPK2, ANKH, ANKRD28, ANKRD33B, ANLN, ANTXR1, ANTXR2, ANXA1, ANXA2, ANXA5, AP1S2, APCDD1L, ARAP3, ARHGAP21, ARHGAP23, ARHGEF40, ARSJ, ASAP1, ASB1, ASXL1, ATM, ATP10D, AXL, B3GNT5, BACH1, BAG2, BASP1, BCAT1, BCHE, BDNF, BICC1, BICD2, BIN1, BIRC5, BMAL2, BNC2, BUB1, C1S, CALD1, CASP1, CAV1, CAV2, CAVIN1, CAVIN2, CAVIN3, CCBE1, CCDC50, CCDC82, CCDC88A, CD44, CD99, CDC20, CDC27, CDH11, CDK6, CDKN2C, CENPV, CEP170, CFL2, CHST2, CHST3, CHSY1, CIBAR1, CKAP2L, CLIP2, CLMP, CMTM3, CMTM7, CNRIP1, COL13A1, COL4A1, COL4A2, COL5A1, COL6A1, COL6A2, COL6A3, CORO1C, CORO2B, CPNE2, CRIM1, CRTAP, CSRP2, CTNNAL1, CTSC, CUL4B, CXCL2, CYP26B1, DAB2, DCBLD2, DENND5A, DEPDC1, DHX33, DIPK1A, DKK3, DMD, DNAJB4, DNM1, DOCK10, DPY19L1, DPYD, DSE, DZIP1, ECHDC1, EDIL3, EFEMP2, EGFR, EHBP1, EIF4A1, EIF5A2, ELAVL1, ELK3, ELP5, EMILIN2, EMP3, ENG, EPB41L2, EPHA2, ERFE, ETS1, ETV5, EVA1A, EXT1, EXTL2, EYA4, F2RL2, FAM171A1, FAM20C, FAS, FAT4, FBLIM1, FBN1, FER, FEZ2, FHL1, FHOD3, FLI1, FLNC, FLRT2, FMNL2, FOSL1, FOSL2, FOXC1, FOXF2, FOXQ1, FSCN1, FST, FSTL1, FXYD5, FZD2, FZD7, G0S2, GADD45A, GALNT2, GFPT2, GID4, GJA1, GLIPR1, GLIPR2, GLIS3, GLS, GNAI1, GNG11, GNG12, GNG2, GPR161, GPR176, GPRC5B, GPX8, GRK5, GSDME, GSTP1, GULP1, GXYLT2, HACD1, HAS2, HEG1, HJURP, HMGA2, HRCT1, HRH1, HSD17B11, HTRA1, HYCC1, IFI16, IFNGR2, IGF2BP2, IGF2BP3, IGFBP6, IGFBP7, IGFBPL1, IKBIP, IL11, IL15, IL6, IL7R, ILF3, INHBA, INPP1, IPO5, IRAK2, ITGAV, ITM2C, ITPRID2, ITPRIP, ITSN1, JAG1, KANK2, KATNAL1, KCTD12, KIF18B, KIF3C, KIRREL1, KLHL29, KPNB1, LAMB1, LAMC1, LARP6, LAYN, LBH, LDHB, LHFPL6, LIX1L, LOXL1, LOXL2, LPAR1, LRRK1, LTBP2, LUZP1, LYN, MALT1, MAML2, MAP1B, MAP4K4, MAP7D1, MAPRE1, MARVELD1, MCAM, MCFD2, MDFIC, MET, MFGE8, MID1, MMP2, MPP1, MPRIP, MRC2, MSANTD3, MSN, MSRB3, MTCL1, MTMR2, MXRA7, MYLK, NAB1, NAP1L5, NAV1, NAV3, NCAPG, NDC80, NDEL1, NECTIN3, NEXN, NID2, NMNAT2, NMT2, NNMT, NOL7, NOL9, NONO, NR2F1, NR3C1, NRP1, NT5E, NUP155, NUP88, OSMR, P3H1, P3H2, PABPC4, PAFAH1B1, PAPPA, PARVA, PDE4A, PDE7B, PDGFA, PDGFC, PDP1, PELO, PFAS, PFKP, PHLDA1, PHLDB2, PICALM, PIK3CD, PIM1, PLAT, PLAU, PLK1, PLP2, PMP22, PNMA2, POGLUT3, POPDC3, PPP1R18, PPP4R1, PRKCA, PRKD3, PRNP, PROS1, PRR16, PRSS12, PSMB2, PSMB6, PSMB9, PSMD1, PTGS2, PTPRG, PTPRM, PTTG1, PTX3, PXDN, PYGL, QKI, RAB31, RAB34, RAB8B, RAI14, RALBP1, RBMS3, RFLNB, RFTN1, RGS2, RGS20, RGS4, RNASEK, RNF145, RNF182, RTN4, RUNX2, S100A2, SACS, SDCBP, SEMA3A, SERPINB1, SERPINE1, SERPINE2, SFPQ, SFRP1, SGCB, SGK1, SGTB, SH2B3, SH2D5, SH3GLB1, SH3KBP1, SHOX2, SKP2, SLC16A7, SLC25A37, SLC35B4, SLIT2, SMAD3, SMAD9, SNAI2, SNRPD1, SNX7, SOAT1, SOCS3, SPAG9, SPARC, SPATS2L, SPDL1, SPRY2, SPTBN1, SRGAP2C, SRGN, SRPX, STAMBPL1, STIL, STK10, STK17A, STRADB, STX2, SV2A, SYDE1, TAP2, TBC1D1, TCEAL9, TEAD1, TFPI, TGFB1, TGFB1I1, TGFB2, TGFBI, TGFBR2, TIMP1, TIMP2, TLCD3A, TMEM158, TMEM245, TNFAIP3, TNFRSF10D, TOX, TOX2, TPM1, TRAF3, TRAM2, TRIO, TRNP1, TTL, TUBB, TUBB6, TWIST2, TWSG1, TYMS, UBASH3B, UBE2G1, UBE2S, UBLCP1, UPP1, VCL, VIM, VPS54, WASHC4, WIPF1, WLS, WNT5B, WRAP53, WWTR1, ZBED11, ZC3H12C, ZCCHC24, ZDHHC2, ZEB1, ZIC2, ZMYM6, ZYG11B

Column: 41467_2018_5729_MOESM6_ESM.xlsx-Breast_Phenotype_Genesets-CHARAFE_BREAST_CANCER_LUMINAL_VS_MESENCHYMAL_UP
Caption: selection occurs in the drug-induced differentiation-state enriched DTPs. We performed whole exome sequencing on HCC11**4**  Supplementary Data 3
Genes (442): AAGAB, ABAT, ABCA12, ABCC11, ABCG1, ABHD11, ACVR1B, ADCY6, ADGRG1, ADIRF, AGR2, ALDH3B2, ALDH4A1, ALDH6A1, ANK3, ANKRD22, ANKRD30A, ANO1, ANXA9, AP1M2, APH1A, ARF3, ARFGAP2, ARFGEF3, ARFIP2, ARHGAP8, ARHGEF5, ARRDC1, ARRDC4, ASB8, ATOSA, ATP2C2, ATP6AP1, AZGP1, BBIP1, BCAS1, BCR, BEX5, BICDL1, BICDL2, BIK, BLNK, BLOC1S1, BLVRB, BOLA1, BSPRY, C11orf52, C6orf132, C9orf152, CA12, CACFD1, CACNA1D, CACNB3, CACNG4, CADPS2, CAMK2N1, CAMSAP3, CAPN8, CASZ1, CBLC, CCDC6, CCDC97, CD24, CDC42SE1, CDC50B, CDH1, CDH3, CDS1, CEACAM6, CEBPA, CERS6, CGN, CHD2, CHMP2A, CHMP4C, CHN2, CIRBP, CLDN3, CLDN4, CLDN7, CLN3, CNNM4, CNOT12, COG7, COMMD3, COP1, CRABP2, CRACDL, CREB3L4, CRIP1, CRIP2, CRYBG2, CSAD, CTNND2, CYB561, CYB5A, CYP4B1, DAAM1, DBP, DCAF11, DDI2, DDR1, DEGS2, DENND2D, DHRS13, DLG3, DNAJA4, DNAJC1, DOK7, DUSP16, EEIG1, EFHD1, EFNA4, EHF, ELAPOR1, ELF3, ELMO3, EMP2, ENPP5, ENSA, ENTPD2, EOLA1, EOLA2, EPB41L4A, EPB41L5, EPCAM, EPHA1, EPHB3, EPN3, EPPK1, EPS8L1, ERBB2, ERBB3, ERP29, ESR1, ESRP1, ESRP2, EXPH5, F11R, FA2H, FAAH, FAM110A, FAM174B, FANCF, FBP1, FCSK, FEM1B, FGD3, FKBP4, FLAD1, FOXA1, FRAT2, FREM2, FUT1, FXYD3, GALNT6, GAREM1, GATA3, GET4, GGCT, GGT6, GOLT1A, GPD1L, GPHRA, GPR157, GPR160, GRAMD4, GRB7, GRHL1, GRHL2, GSPT1, GSTO2, H2AJ, HID1, HILPDA, HIP1R, HOOK1, HOOK2, ICA1, IDH2, IFT20, IGFBP2, INHBB, INPP5J, IQCE, IRF6, IRX5, ISG20L2, ITPK1, JMJD8, JTB, JUP, KATNIP, KDM7A, KIAA0040, KIAA0319L, KIFC2, KLHL28, KLRG2, KRT19, KRT23, LAD1, LIMK2, LLGL2, LMTK3, LNX1, LSR, LTAP1, LYPD3, MACC1, MAL2, MAP7, MARVELD2, MARVELD3, MB, MCCC2, MCF2L, MCRIP2, MED28, MEGF9, MGAT4A, MGMT, MINDY1, MKNK2, MLPH, MMEL1, MPP7, MPZL3, MREG, MRFAP1L1, MRPL41, MSX2, MUC1, MUCL1, MYB, MYH14, MYLIP, MYO1D, MYO5B, MYO5C, MYO6, NEBL, NECTIN4, NHERF1, NHSL3, NME3, NOL3, NPDC1, NR2F6, OVOL1, OVOL2, P4HTM, PADI2, PAGR1, PAQR4, PATJ, PATZ1, PCDH1, PCK2, PDCD4, PDXDC1, PER2, PEX11B, PGAP2, PGAP3, PGCKA1, PIP4K2C, PKP3, PLA2G12A, PLCH1, PLEKHA6, PLEKHF2, PLXNA3, PLXNB1, PNN, PPCS, PPDPF, PPFIBP2, PPM1H, PPP1R16A, PPP1R3D, PPP2R5A, PREX1, PRKD2, PRLR, PRODH, PROM2, PRR15, PRR15L, PRRG4, PRSS8, PTPN6, PWWP2B, RAB11FIP4, RAB17, RAB25, RAB27B, RAB3D, RAB40C, RAB5B, RABEP2, RALGPS1, RASEF, RBM47, REEP5, RERG, RGL2, RHBDF1, RHOB, RHOH, RHPN1, RIPOR3, RMND5B, RNF103, RNF144B, ROGDI, RPS6KA5, RSPH1, RTL10, RUSC1, S100A14, S100A8, S100P, SACK1H, SCAMP2, SCYL3, SELENBP1, SELENOP, SEMA3F, SEMA4A, SEPHS2, SERF2, SERINC2, SETD6, SFI1, SH2D3A, SH3YL1, SHANK2, SIDT1, SIGIRR, SLC16A14, SLC25A29, SLC29A2, SLC35A1, SLC35D4, SLC37A1, SLC44A2, SLC52A3, SLC7A8, SMPDL3B, SORL1, SOX13, SPATA2L, SPDEF, SPINT1, SPINT2, SPOPL, SPTLC2, SSBP2, SSH3, SSR4, ST14, ST6GALNAC2, STARD10, SUCO, SULT2B1, SUOX, SUSD6, SYCP2, SYMPK, SYNE4, SYNGR1, SYNGR2, SYT7, SYTL1, TADA2B, TBC1D30, TC2N, TENT5C, TFF1, TFF3, TJP3, TLE3, TM7SF2, TMBIM4, TMBIM6, TMC4, TMED3, TMEM125, TMEM134, TMEM183A, TMEM184A, TMEM229B, TMEM268, TMEM41A, TMEM45B, TMEM79, TMPRSS13, TMPRSS2, TMT1A, TNK2, TOB1, TOP6BL, TOX3, TPD52L1, TRAF4, TRAPPC6A, TRIB3, TRIL, TRIM3, TRPM4, TRPS1, TSC22D3, TSPAN1, TSPAN13, TSTD1, TTC39A, TTC9, TUFT1, UBQLN4, ULK1, ULK3, USP18, VAV3, VIPR1, VPS45, VRK3, WFS1, XBP1, ZBTB42, ZBTB7B, ZCCHC8, ZFTRAF1, ZG16B, ZHX2, ZKSCAN1, ZNF165, ZNF24, ZNF385A, ZNF467, ZNF74, ZXDC

Column: 41467_2018_5729_MOESM6_ESM.xlsx-Chromatin_Modifier_Genesets-MTV1_BRD4_DN
Caption: selection occurs in the drug-induced differentiation-state enriched DTPs. We performed whole exome sequencing on HCC11**4**  Supplementary Data 3
Genes (229): ABCE1, ACSL1, ALYREF, ANLN, ANP32E, ARHGAP11A, ARHGAP19, ASF1B, ASPM, ATAD2, AURKA, AURKB, BCAT1, BIRC5, BLM, BRCA1, BUB1, BUB1B, CAD, CALR3, CASP3, CCNA2, CCNB1, CCNB2, CCNE2, CCNF, CDC20, CDC25B, CDC25C, CDC6, CDC7, CDCA2, CDCA3, CDCA5, CDCA7, CDCA8, CDKN2D, CDKN3, CENPA, CENPE, CENPF, CENPH, CENPU, CHEK1, CHEK2, CKAP2, CKS2, CLSPN, CTSE, DCK, DCTD, DEPDC1B, DHFR, DHODH, DHPS, DIXDC1, DNAJC9, DNMT1, DTL, E2F8, ECT2, ENPP2, EPS8, ERCC6L, ESCO2, ESPL1, ETV4, ETV5, EVI2A, EXO1, EYA2, EZH2, FANCD2, FBXO28, FBXO5, FEN1, FIGNL1, FOXM1, FXYD5, GALNT7, GATM, GCAT, GMFB, GMNN, GNB4, GSR, GTF2E2, HAO1, HELLS, HMGA1, HMGB2, HMMR, HSPA4L, IDI1, IKBKG, IL18RAP, IL24, INCENP, ITGB7, KARS1, KCNK2, KIF11, KIF18A, KIF20A, KIF22, KIF23, KIF2C, KIFC1, KNTC1, KPNA2, LAT2, LECT2, LIG1, LIPG, LMNA, LRP8, LRR1, LSM4, LSM6, LTBP1, MAD2L1, MASTL, MCM2, MCM3, MCM4, MCM5, MCM6, MCM7, MELK, METTL15, MKI67, MLKL, MMP10, MMP3, MRE11, MTM1, MYH1, NANS, NASP, NDC1, NDRG4, NEIL3, NEK2, NME1, NPTXR, NQO2, NSD2, NUBP1, NUP107, NUP133, NUP205, NUP93, NUSAP1, ORC6, PBK, PCOLCE2, PHEX, PIGA, PLEK2, PLK1, PLK4, POLA1, POLD1, POLE, POLE2, PRC1, PRIM1, PRKG2, PROCR, PSAT1, PTPRR, PTTG1, RACGAP1, RAD18, RAD51, RAD51AP1, RANGAP1, RBL1, RBM14, RCC1, RFC4, RFC5, RPA2, RRM1, RRM2, SASS6, SCARB1, SERPINB2, SGK2, SGO1, SGO2, SHCBP1, SKP2, SLC25A24, SLC39A10, SLCO4A1, SPAG5, SPCS3, STEAP1, STMN1, STN1, TACC3, TIAM1, TIMELESS, TK1, TOP2A, TOPBP1, TPX2, TRIM54, TRIM59, TRIP13, TROAP, TTK, TUBE1, TYMS, UACA, UBE2C, UBE2T, UGDH, UHRF1, UMPS, USP1, USP9X, WDHD1, WIZ, WWP2, XPO1, ZDHHC2, ZWILCH

Column: 41467_2018_5729_MOESM6_ESM.xlsx-Chromatin_Modifier_Genesets-MTV1_BRD4_UP
Caption: selection occurs in the drug-induced differentiation-state enriched DTPs. We performed whole exome sequencing on HCC11**4**  Supplementary Data 3
Genes (97): ADGRG6, ASS1, ATF3, BMP7, CBL, CCPG1, CDON, CHKA, CHST8, CIRBP, CP, CRIM1, DDIT3, DDIT4, DDX17, DPP7, DUSP1, FAS, FBLIM1, FOS, FOSB, FOSL2, FOXC1, FOXO1, FOXP1, FZD2, GADD45A, GDPD2, GDPD3, GHR, GNAQ, H6PD, HERPUD1, HEXB, HIPK2, ID1, IRX3, ITGB5, KCNT1, KLF4, KLHL24, KMT2E, KRT2, LAMP2, MAP1LC3A, METTL27, MLANA, MLPH, MSRB3, MTHFR, MXRA8, MYLIP, NEDD4L, NFE2L2, NFIL3, NFKBIE, NUAK1, NUPR1, OGN, PAWR, PBXIP1, PDGFC, PER2, PFDN5, PHYH, PHYHD1, PINK1, PNRC1, POSTN, PTGDS, RAB6B, RHOQ, RPL22, SDF4, SEMA3B, SEMA3C, SESN2, SESN3, SKI, SLC1A4, SLC30A1, SNX13, SORL1, SRF, SULF2, SYNPO, TCN2, TGFBR1, TLE4, TNFRSF1B, TRIB3, TXNIP, UNC5B, VLDLR, YPEL3, ZBTB10, ZFP36

Column: 41467_2018_5729_MOESM6_ESM.xlsx-Chromatin_Modifier_Genesets-SUM149PT_BRD4_Bound
Caption: selection occurs in the drug-induced differentiation-state enriched DTPs. We performed whole exome sequencing on HCC11**4**  Supplementary Data 3
Genes (85): ACTG1, AKR1E2, AMOTL2, ANXA1, AREG, ARHGAP18, ARHGAP29, ASB7, BCAR3, BRD2, BTC, C1orf116, C9orf50, CALML5, CCL20, CDKN3, CLXN, CXCL8, DCBLD2, DDIT4, DDR1, DDX47, DKK1, DNAJB12, DUSP10, EFEMP1, EGFR, EIF1, EIF6, EPHA2, F3, FLRT3, FST, HAS2, HEXIM2, HIF1A, HMGA2, HYI, IER5L, JARID2, KIAA2013, KIF20B, KLF9, KRABD4, KRT7, KRT80, KRT81, LAMB3, LIF, LTBP1, LTBP2, LURAP1L, LYL1, MESP2, METTL15, MPRIP, MUL1, MYC, MYEOV, PNPT1, POU5F1B, PRICKLE1, PROSER2, PSAT1, PTPN1, PTPRF, PYGB, RASSF6, SCG2, SEC61G, SECTM1, SLC16A3, SLC8A3, SORCS1, TBL1XR1, TFCP2L1, TGFB2, TGFBR2, TSEN2, WNT10A, ZBTB38, ZFP36L1, ZFP36L2, ZNF469, ZNF675

Column: 41467_2018_5729_MOESM6_ESM.xlsx-Chromatin_Modifier_Genesets-SUM159PT_BRD4_Bound
Caption: selection occurs in the drug-induced differentiation-state enriched DTPs. We performed whole exome sequencing on HCC11**4**  Supplementary Data 3
Genes (113): ABLIM3, ADAT2, ADGRF5, ANKS1B, ARMC12, BATF, BCL3, BPIFA2, C1QTNF1, C9orf50, CD180, CD28, CLEC16A, CLEC3B, CNR1, COL8A1, COLGALT2, COPS8, CRADD, CXCL2, DNAH5, DUSP1, DUSP10, DUSP23, EHF, EIF6, ERRFI1, ETS1, FAM50B, FMNL1, FNDC3B, FOXG1, FTH1, GALNT15, GNLY, GPRIN3, H3-5, HGF, HIF1A, HIPK2, IL1R2, IL6, IL7R, IRF2BPL, IRX2, ITGA3, JAG1, JCAD, KCNJ16, KLF9, KRT80, LIFR, LNX1, LPP, MAST4, MICAL2, MYOZ2, NNMT, NPTX2, NR3C2, NRP1, NUFIP1, OSR1, PCSK1, PECAM1, PHC2, PID1, PLCXD3, POU3F3, POU3F4, POU5F1B, PRDM8, PREP, PRKCH, PTCD2, PTPDC1, PTPN1, PTPRR, RBMS3, RIPOR2, ROS1, RTN1, RUNX2, SAP30BP, SEC22B, SERP2, SH3TC2, SHISAL2B, SLC26A5, SLC35B4, SLC38A2, SORCS1, SPIDR, STOML1, SULT1B1, TBL1XR1, TBX18, TFPI, TGFBR2, TLR2, TMTC1, TNRC18, TNS4, TPRG1, TSC22D3, TTPAL, UBE2E1, UTP25, VAPA, ZBTB16, ZFP36L1, ZNF217, ZNF366

Column: 41467_2018_5729_MOESM6_ESM.xlsx-Chromatin_Modifier_Genesets-SCIBETTA_KDM5B_TARGETS_DN
Caption: selection occurs in the drug-induced differentiation-state enriched DTPs. We performed whole exome sequencing on HCC11**4**  Supplementary Data 3
Genes (80): ANKRD36B, AP4S1, ARL6IP5, ASF1A, AURKA, BRCA1, BUB1B, BUB3, CAV1, CCNB1, CDCA3, CDK1, CYB5A, DHCR24, DLGAP5, DPY19L1, ECT2, EIF5B, EPB41L1, FABP5, FBXO5, FHL1, FJX1, GAL, GCA, HACD1, HMMR, HSD17B8, IGFBP2, INSIG1, ISG15, ITGB1BP1, IVNS1ABP, JADE2, KDM5B, KIF2C, KLHL27, LGALS3BP, LIMCH1, LRCH4, MCAM, MT1E, MT1F, MT1H, MT1HL1, MT1X, NCAPH, NDC80, NEDD9, NMB, NOL3, OIP5, PBK, PDE3B, PHF20, PIR, PLS3, PPOX, PRPS1, PSD3, PSIP1, PSME3, RAB3GAP2, RECQL, REEP1, SCNN1A, SERINC5, SMARCA2, SMC5, SNRPD1, SNRPG, SOX9, SPTSSA, SS18, SWAP70, TMEM14A, TOP2A, TTK, TUBB, UBR7

Column: 41467_2018_5729_MOESM6_ESM.xlsx-Chromatin_Modifier_Genesets-SCIBETTA_KDM5B_TARGETS_UP
Caption: selection occurs in the drug-induced differentiation-state enriched DTPs. We performed whole exome sequencing on HCC11**4**  Supplementary Data 3
Genes (19): BBS9, CD2BP2, CDIPT, CLCF1, DDIT3, DNAL4, EHD1, GADD45A, KLHDC10, MAPK8IP3, MIA3, MPC1, NDE1, OSER1, POLB, RNASET2, RNF40, SAT1, SMOX

Column: 41467_2018_5729_MOESM6_ESM.xlsx-Chromatin_Modifier_Genesets-GO_HISTONE_H3_ACETYLATION
Caption: selection occurs in the drug-induced differentiation-state enriched DTPs. We performed whole exome sequencing on HCC11**4**  Supplementary Data 3
Genes (45): BRCA2, BRD1, BRPF1, BRPF3, CRTC2, DR1, ELP3, ELP4, EP300, ING4, ING5, IRF4, JADE1, JADE2, JADE3, KAT2A, KAT2B, KAT6A, KAT6B, KAT7, LDB1, LEF1, MAP3K7, MBIP, MEAF6, MYOD1, PER1, POLE3, POLE4, SAP130, SGF29, SPI1, SUPT3H, SUPT7L, TADA1, TADA2A, TADA3, TAF10, TAF12, TAF5L, TAF6L, TAF9, TRIM16, WDR5, YEATS2

Column: 41467_2018_5729_MOESM6_ESM.xlsx-Chromatin_Modifier_Genesets-GO_HISTONE_H3_DEACETYLATION
Caption: selection occurs in the drug-induced differentiation-state enriched DTPs. We performed whole exome sequencing on HCC11**4**  Supplementary Data 3
Genes (22): ATXN3, ELK4, HDAC1, HDAC10, HDAC11, HDAC2, HDAC3, HDAC4, HDAC5, HDAC6, HDAC7, HDAC8, HDAC9, PER1, PER2, SFPQ, SIRT1, SIRT2, SIRT3, SIRT6, SIRT7, SMARCAD1

Column: 41467_2018_5729_MOESM6_ESM.xlsx-Chromatin_Modifier_Genesets-GO_HISTONE_H3_K4_TRIMETHYLATION
Caption: selection occurs in the drug-induced differentiation-state enriched DTPs. We performed whole exome sequencing on HCC11**4**  Supplementary Data 3
Genes (13): ARID4A, BEND3, CTR9, H1-2, H1-3, H1-4, KMT2A, OGT, RTF1, SKIC8, TET2, TET3, ZNF335

Column: 41467_2018_5729_MOESM6_ESM.xlsx-Chromatin_Modifier_Genesets-GO_HISTONE_LYSINE_N_METHYLTRANSFERASE_ACTIVITY
Caption: selection occurs in the drug-induced differentiation-state enriched DTPs. We performed whole exome sequencing on HCC11**4**  Supplementary Data 3
Genes (43): ASH1L, ASH2L, CXXC1, DOT1L, DPY30, DYDC1, DYDC2, EHMT1, EHMT2, EZH1, EZH2, KMT2A, KMT2C, KMT2E, KMT5A, KMT5B, KMT5C, MECOM, MEN1, NSD1, NSD2, NSD3, PRDM16, PRDM2, PRDM6, PRDM7, PRDM9, RBBP5, SETD1A, SETD1B, SETD2, SETD3, SETD7, SETDB1, SETDB2, SETMAR, SMYD1, SMYD2, SMYD3, SUV39H1, SUV39H2, WDR5, WDR82

Column: 41467_2018_5729_MOESM6_ESM.xlsx-Chromatin_Modifier_Genesets-GO_HISTONE_METHYLTRANSFERASE_ACTIVITY_H3_K4_SPECIFIC
Caption: selection occurs in the drug-induced differentiation-state enriched DTPs. We performed whole exome sequencing on HCC11**4**  Supplementary Data 3
Genes (16): ASH1L, ASH2L, CXXC1, DPY30, DYDC1, DYDC2, KMT2A, KMT2C, KMT2E, RBBP5, SETD1A, SETD1B, SETD3, SETMAR, WDR5, WDR82

Column: 41467_2018_5729_MOESM6_ESM.xlsx-Chromatin_Modifier_Genesets-GO_HISTONE_DEMETHYLASE_ACTIVITY
Caption: selection occurs in the drug-induced differentiation-state enriched DTPs. We performed whole exome sequencing on HCC11**4**  Supplementary Data 3
Genes (26): ARID5B, JARID2, JMJD1C, JMJD6, KDM1A, KDM1B, KDM2A, KDM2B, KDM3A, KDM3B, KDM4A, KDM4B, KDM4C, KDM4D, KDM5A, KDM5B, KDM5C, KDM5D, KDM6A, KDM6B, KDM7A, KDM8, PHF2, PHF8, RIOX1, UTY

Column: 41467_2018_5729_MOESM6_ESM.xlsx-Chromatin_Modifier_Genesets-GO_REGULATION_OF_CHROMATIN_ORGANIZATION
Caption: selection occurs in the drug-induced differentiation-state enriched DTPs. We performed whole exome sequencing on HCC11**4**  Supplementary Data 3
Genes (151): AICDA, AKAP8, AKAP8L, APOBEC1, ARRB1, ASF1A, ATAD2, ATAD2B, ATG5, ATM, AUTS2, BCL6, BCOR, BRCA1, BRD7, C6orf89, CAMK1, CAMK2D, CCNB1, CDC45, CDK9, CHEK1, CHTOP, CTBP1, CTCF, CTCFL, CTNNB1, CTR9, DAXX, DMRTC2, DNMT1, DNMT3B, DPPA2, EED, EID1, EP300, FLCN, FOXP3, GATA2, GATA3, GCG, GFI1, GFI1B, H1-5, HDAC5, HMGA1, IL1B, ISL1, IWS1, JARID2, JDP2, KAT2A, KAT2B, KDM1A, KDM3A, KDM4A, KDM5A, KMT2A, LIF, MACROH2A1, MAP1S, MAPK3, MAPK8, MECP2, MIER1, MTF2, MTHFR, MUC1, MYB, MYOCD, NAP1L2, NELFE, NIPBL, NOC2L, NOS1, NSD1, OGT, OTUB1, PADI2, PAF1, PARP10, PAX5, PAX7, PAXBP1, PAXIP1, PHF1, PHF19, PHF2, PHF8, PIH1D1, PIWIL2, PML, POU5F1, PPARGC1A, PRDM12, PRKD1, PRKD2, PYGO2, RAPGEF3, RNF20, RNF40, RPS6KA4, RPS6KA5, RTF1, RUVBL2, SART3, SET, SETD7, SETDB1, SIN3A, SIRT1, SKI, SKIC8, SMAD4, SMARCB1, SNAI2, SNCA, SNW1, SPI1, SPTY2D1, SREBF1, SUPT6H, TADA2A, TADA2B, TADA3, TAF7, TAL1, TET1, TGFB1, TLK1, TLK2, TP53, TPR, TRIM28, TRIP12, TRPS1, TWIST1, UBE2B, UBE2N, UBR5, UCN, UHRF1, UHRF2, USP17L2, VEGFA, WBP2, XBP1, ZNF304, ZNF335, ZNF451, ZNHIT1

Column: 41467_2018_5729_MOESM6_ESM.xlsx-Chromatin_Modifier_Genesets-GO_LYSINE_ACETYLATED_HISTONE_BINDING
Caption: selection occurs in the drug-induced differentiation-state enriched DTPs. We performed whole exome sequencing on HCC11**4**  Supplementary Data 3
Genes (17): ATAD2B, BAZ1B, BAZ2A, BRD2, BRD3, BRD4, BRD7, BRD9, BRDT, CARM1, KMT2A, PHIP, PSME4, SMARCA4, TAF1, TAF1L, TRIM24

Column: 41467_2018_5729_MOESM6_ESM.xlsx-Chromatin_Modifier_Genesets-NUYTTEN_EZH2_TARGETS_DN
Caption: selection occurs in the drug-induced differentiation-state enriched DTPs. We performed whole exome sequencing on HCC11**4**  Supplementary Data 3
Genes (1003): ABCB7, ABCC5, ABHD11, ABHD17C, ABI2, ACADSB, ACD, ACOT13, ACOX3, ACTR1A, ACYP1, ADCY9, ADD1, ADD3, ADGRG6, ADPRHL1, AGBL5, AIF1L, AIG1, ALDH18A1, ALDH3A2, ALG13, ALKBH5, ALYREF, AMZ2, ANKRA2, ANKRD36B, ANKRD53, ANP32A, ANTXR1, AP2B1, APOC1, ARCN1, ARFIP2, ARHGEF10, ARHGEF16, ARHGEF39, ARL1, ARL6IP6, ARPP19, ASB9, ASGR1, ASPM, ASRGL1, ATAD2, ATMIN, ATP2C1, ATP6V1C1, ATPAF1, AUH, AURKA, AURKB, B3GNT5, BAG3, BANF1, BAZ1B, BCAS4, BCL2L12, BCLAF1, BEND3, BFAR, BFSP1, BGLAP, BIRC5, BLID, BLM, BLOC1S6, BORA, BPNT2, BRCA1, BRCA2, BRD8, BRI3BP, BTBD10, BUB1, BUB3, C11orf24, C12orf57, C1D, C1orf198, C1orf56, C2orf15, C2orf69, C5, C5orf34, C9orf40, CAAP1, CACNB2, CAD, CANX, CASC3, CASP6, CASP9, CATSPER1, CBX7, CCDC136, CCDC138, CCDC14, CCDC90B, CCM2, CCNA2, CCNB1, CCNB2, CCND1, CCNE1, CCNE2, CCNK, CCT2, CCT4, CD320, CD46, CDAN1, CDC14B, CDC20, CDC25A, CDC25C, CDC42, CDC45, CDC50B, CDC7, CDCA3, CDCA5, CDCA7, CDCA8, CDK1, CDK14, CDK2AP2, CDK5, CDK5RAP2, CDKN3, CDR2, CDT1, CENPA, CENPE, CENPF, CENPH, CENPI, CENPL, CENPM, CENPN, CENPQ, CENPU, CENPW, CEP41, CEP43, CEP44, CEP55, CEP68, CEP97, CERK, CERS6, CETN3, CFAP300, CGGBP1, CHAF1A, CHTF18, CKAP2L, CKS1B, CLASP2, CLDN11, CLSPN, CMAS, CMC1, CMSS1, CMTM3, CMTM4, CMTM8, CNOT1, CNOT9, CNPY4, COCH, COMMD4, COMMD6, COPZ1, COQ8A, COX18, CPAP, CPS1, CPSF3, CPT1C, CREB3L4, CREBL2, CRIM1, CRLF1, CRYZL1, CSE1L, CSGALNACT1, CSTF3, CTSV, CUL3, CUL5, CUX1, CYB5B, CYB5R3, CYP1B1, CYREN, DAZAP2, DCK, DCP2, DCUN1D1, DDAH1, DDHD1, DDHD2, DDIAS, DDX39A, DEPDC1, DEPDC1B, DHRS7B, DHX33, DIDO1, DIPK2A, DIS3L, DKC1, DLGAP5, DLL3, DMAC2, DNA2, DNAH2, DNAJC22, DNAJC3, DNAJC8, DOCK8, DPH5, DPH6, DPY19L4, DPY30, DRAM2, DRC12, DSCC1, DSN1, DTL, DTWD1, DTYMK, DYNC2I2, DYNLL2, DZIP3, E2F2, E2F8, ECT2, EDEM1, EFCAB11, EFCAB7, EFHC1, EHHADH, EID2B, EIF2AK1, EIF3J, EIF4EBP2, ELOVL4, EMC9, ENOPH1, ENTPD4, EPAS1, EPB41L5, EPCAM, EPHA2, ERCC6L, ERGIC2, ERMARD, ESCO2, ETFB, ETV4, EXO1, EXOSC2, EXOSC3, EXOSC8, EZH2, F12, F2R, F2RL1, FAABTP, FADS1, FAM107B, FAM120AOS, FAM131B, FAM171B, FAM204A, FAM234B, FAM241A, FAM8A1, FANCA, FANCD2, FANCE, FANCG, FANCI, FBL, FBXO21, FCHO1, FGFBP3, FGFRL1, FIBP, FIRRM, FKBP5, FLOT1, FLVCR1, FOXM1, FOXN3, FOXQ1, FRZB, FSAF1, FUBP3, FUT1, FZD4, FZD6, GABPB2, GALK2, GAPVD1, GART, GBA1, GBX2, GCHFR, GDI1, GEMIN4, GEMIN6, GEN1, GGA2, GINS2, GINS4, GIT2, GJC1, GLCE, GLIS3, GLT8D1, GMNN, GMPR2, GNL1, GNPAT, GOLIM4, GOLT1B, GPAM, GPANK1, GPATCH4, GPCPD1, GPD2, GPKOW, GPR107, GPR161, GRK6, GTF2H1, GTPBP3, GTPBP4, GTSE1, GUCD1, GYG1, H2AJ, H2AX, H2AZ2, H4C13, H4C2, H4C3, H4C4, HASPIN, HAUS1, HAUS4, HAUS5, HAUS6, HAUS8, HCLS1, HDAC2, HEATR1, HES1, HIBCH, HJURP, HMBS, HMGB1, HMGB2, HMGB3, HMGN5, HMMR, HNRNPA3, HNRNPM, HOOK1, HOOK2, HOXA3, HOXA9, HP1BP3, HPF1, HPRT1, HPSE, HROB, HS6ST2, HSBP1, HSD17B11, HSD17B2, HSD17B6, HYLS1, ICE2, IDI1, IDNK, IFI27L2, IFT27, IGIP, IK, IL1RAP, IMPA2, IMPACT, IMPDH1, IMPDH2, INHBB, INPP4B, INPP5F, INPP5K, IPO5, IQGAP3, IRF2BP2, IRF5, ISCA2, ISCU, ISOC1, ITGA1, ITGA6, ITGB1, ITGB3BP, JAG1, JMJD4, KCNK1, KCNV1, KCTD2, KCTD3, KDM4D, KHK, KICS2, KIF14, KIF15, KIF18B, KIF20A, KIF20B, KIF22, KIF23, KIF2C, KIF3A, KIF4A, KIF9, KIFC1, KIZ, KLHDC3, KLHL2, KLHL42, KLHL9, KNL1, KNTC1, L3MBTL1, LAGE3, LAMP2, LARP1, LARP4B, LARS2, LAT, LAT2, LBR, LEMD3, LEPROTL1, LIMD2, LIN9, LMNB1, LPGAT1, LRP12, LRP8, LRRC20, LRRCC1, LSM5, LTAP1, LXN, LYPD5, LYRM2, LYSMD2, LZIC, MAGEF1, MAGOHB, MAL2, MALT1, MAN2B2, MANSC1, MAP2K6, MAP3K20, MAP3K3, MAP4K4, MAP7, MBTPS1, MCM10, MCM2, MCM4, MCM7, MCM8, MCMBP, MDC1, MDFIC, MEAF6, MED30, MED7, MESP1, METTL15, METTL5, MFSD6, MICAL2, MIF4GD, MIGA1, MIS18A, MIS18BP1, MKRN1, MLYCD, MMS22L, MND1, MNMIP1, MPZL1, MRPL1, MRPL11, MRPL24, MRPL42, MRPL50, MRPL57, MRPS16, MRPS18B, MRPS33, MRPS35, MRS2, MTBP, MTFR2, MTIF3, MTMR4, MTMR6, MUC5AC, MUTYH, MYB, MYBL1, MYH9, MYO19, NAA16, NAA20, NANOS1, NARS2, NASP, NAXE, NBR1, NCAPD2, NCAPD3, NCAPH, NDC1, NDC80, NDE1, NDUFB10, NDUFB11, NDUFV2, NEBL, NEFL, NEIL3, NEK2, NEK9, NELFE, NFIB, NFU1, NFYA, NIPAL3, NIPSNAP1, NLE1, NOC3L, NOL3, NPM2, NR1H3, NR2C2AP, NRXN3, NSD2, NSMCE2, NSUN7, NT5C, NT5DC2, NUDCD1, NUDT1, NUDT21, NUDT22, NUF2, NUP155, NUP210, NUP37, NUP43, NUP88, NUP98, NUTF2, NXT1, OCEL1, ODF2, OIP5, OMA1, OPA1, ORC5, ORMDL2, OSGEPL1, OSGIN2, OTULINL, OVOL2, P4HTM, PABIR2, PACSIN1, PACSIN2, PAGR1, PAIP2B, PAK2, PAK6, PAN2, PAPOLA, PAPOLG, PARD6A, PARPBP, PATJ, PATZ1, PBK, PBXIP1, PCDH18, PCDH20, PCGF5, PCK2, PCLAF, PCMTD2, PCYOX1L, PDCD2L, PDGFRA, PDSS2, PDZD8, PEBP1, PEX19, PHC1, PHF19, PHGDH, PHLPP1, PHLPP2, PIGM, PIGP, PIH1D1, PIMREG, PITPNC1, PITX1, PJA2, PLA2G7, PLCXD1, PLK1, PLPP6, PMF1, PNMA1, POC1A, POFUT2, POLD1, POLR2G, POLR3H, POP4, POP5, POT1, PPARG, PPM1A, PPM1B, PPP1CC, PPP1R26, PPP1R35, PPP2R3B, PPP2R5A, PPP3CB, PRAC1, PRC1, PREB, PRELID3B, PRIM1, PRKX, PRMT1, PRPF40A, PRPS2, PRPSAP1, PRR11, PRRT3, PRUNE1, PSD3, PSMB4, PSMG1, PSPH, PSRC1, PTBP1, PTGES, PTGFR, PTGR2, PTK2, PTMA, PTPN18, PTTG1, PTTG2, PURB, PUS7, PWP2, PYCARD, PYCR3, QTMAN, RAB11FIP4, RAB13, RAB31, RABEPK, RABGGTB, RAC1, RACGAP1, RAD18, RAD51, RAD51AP1, RAD51C, RAD54B, RAD54L, RAMAC, RAP2A, RASSF2, RASSF5, RBBP5, RBM12, RBM38, RBM47, RBM8A, RDM1, REC8, RECK, RECQL4, REEP3, REEP4, RELN, RFC4, RFC5, RFWD3, RGL3, RHBDL2, RIBC2, RIMBP3B, RIPPLY3, RMDN1, RMI1, RMI2, RNASEH2A, RNF138, RNF141, RNF182, RNF220, RNF32, RNF44, ROCK2, RPA3, RPAIN, RPAP1, RPL13, RPL15, RPL18, RPL27, RPL34, RPL39L, RPL5, RPL7A, RPL9, RPP25L, RPS10, RPS13, RPS15A, RPS18, RPS3, RPS4X, RPS6, RPS6KA4, RPS6KA5, RRM2, RRM2B, RRP1B, RTKN2, SAC3D1, SACK1D, SAE1, SASS6, SAYSD1, SBNO1, SCLY, SDHAF3, SEC22C, SEMA5A, SERTAD2, SET, SETD7, SGPL1, SHCBP1, SHMT1, SIDT1, SIRPA, SKA2, SKA3, SKP1, SLC12A2, SLC13A5, SLC16A14, SLC16A4, SLC16A9, SLC25A11, SLC25A43, SLC26A2, SLC26A7, SLC27A2, SLC29A1, SLC2A4RG, SLC30A5, SLC35B2, SLC39A7, SLC40A1, SLC43A3, SLC44A1, SLC45A3, SLC4A7, SLC52A3, SLC66A3, SLC7A1, SLC7A11, SLC9D1, SLF1, SLX4IP, SMC3, SMC4, SMCO4, SMIM7, SMIM8, SMN1, SNAP23, SNAPC5, SNRPB, SOX7, SP100, SP3, SP5, SPA17, SPAG1, SPAG5, SPAST, SPC24, SPC25, SPG7, SPINT1, SPON2, SPRY4, SPRYD4, SRBD1, SRF, SRPRB, SRSF8, SS18, SSBP2, SSRP1, SSX2IP, ST6GAL2, STIL, STIP1, SVBP, SWI5, SYBU, SYNC, SYNE2, SYPL1, SYTL2, TACC3, TARBP2, TASP1, TBC1D1, TBC1D31, TBC1D8B, TBL1X, TBL1XR1, TBL1Y, TBP, TBXAS1, TCEAL1, TCEANC2, TCERG1, TCF19, TCF7L2, TCOF1, TDRKH, TEDC1, TEDC2, TESMIN, TEX30, TFAM, TFDP1, TFRC, TGFB1I1, TGOLN2, THADA, THAP10, THAP5, THOP1, THYN1, TICRR, TIGD2, TIMELESS, TIMM10, TLK1, TM4SF1, TMA16, TMEM121, TMEM141, TMEM154, TMEM209, TMEM218, TMEM256, TMEM260, TMEM35A, TMEM41A, TMEM97, TMEM98, TMPO, TMT1A, TMX3, TNFRSF19, TNIP2, TONSL, TOP1MT, TOP2A, TOPBP1, TPRG1L, TPX2, TRA2A, TRAIP, TRAPPC10, TREX2, TRHDE, TRIAP1, TRIM13, TRIM23, TRIM29, TRIM37, TRIM4, TRMT5, TROAP, TRPC1, TRPT1, TSC1, TSN, TSPAN6, TTF2, TTK, TUBGCP3, TWF2, TYMS, UBE2B, UBE2C, UBE2I, UBE2Q2, UBE2S, UBE2T, UBFD1, UBR7, UBXN7, UGGT2, UHRF1, UMPS, USB1, USE1, USP12, USP36, USP37, UTP18, VAMP7, VAPA, VCP, VMA21, VPS26A, VPS37B, VSIG10, WDHD1, WDR33, WDR4, WDR5, WDR54, WDR76, WEE1, WIPI2, WNK4, WSB2, WWTR1, XK, XRCC1, YIPF4, YIPF5, YWHAH, YWHAQ, ZBED4, ZBED8, ZCCHC9, ZDHHC13, ZDHHC17, ZFAND1, ZFTRAF1, ZGRF1, ZMYM2, ZNF165, ZNF177, ZNF185, ZNF326, ZNF334, ZNF365, ZNF430, ZNF493, ZNF544, ZNF587, ZNF644, ZNF680, ZNF721, ZNF839, ZWILCH, ZWINT
